Paper: PMC9453217
Gene lists read by software from the paper's tables and supplementary files (Rummagene). Names were converted to human gene symbols, whatever the organism studied; row order is not kept.

Column: main.nxml--Isolate
Caption: and Syrian refugees upon their arrival at the border (new arrivals) (n = 10) (**Table 1**)  Methicillin-resistant Staphylococcus aureus SCCmec typing and vancomycin resistance gene detection for each strainS1S2S3S4S5S6S7S8S9S10S11S12S13S14S15S16S17S18S19S20S21S22S23S24S25S26S27S28S29S30
Genes (18): FAU, PSMD1, RPS13, RPS15, RPS16, RPS17, RPS18, RPS19, RPS20, RPS21, RPS23, RPS24, RPS25, RPS26, RPS27, RPS28, RPS29, RPS5
